Source: Rummagene, which extracts columns of genes from supplementary tables. Genes are given as human symbols even where the study used another organism, and not in the table's order.

Genes (10): CCR2 CCR7 CCR9 CCR10 CCR4 CCR8 CCR1 CCR3 CCR6 CCR5
Column: v1.xml-Table_1-CC-Receptors

Genes (46): CCL7 ACKR3 CXCL16 CCL20 CXCR5 CXCL5 CCL5 CXCL3 CXCL9 CXCR3 CXCL17 CCR6 CCR1 CXCL12 CCL28 CCR9 CCL25 XCR1 CCR5 CCR4 CCL17 CXCL10 CXCR6 CXCR2 CCR10 CXCL13 CXCL2 CCL24 CCL2 CCL11 CCL22 CXCL14 CX3CR1 CCL3 CCR3 CCR7 XCL1 CXCR4 CCR2 CCL19 CCL8 CCL1 CCL4 CXCL1 CXCL11 CCR8
Column: v1.xml-Table_2-Symbol

Paper: PMC3582802
